Paper: PMC12494813 (part 1 of 3)
Source: Rummagene, which extracts columns of genes from supplementary tables. Genes are given as human symbols even where the study used another organism, and not in the table's order.

Column: mmc2.xlsx-0h-Unnamed_2
Genes (97): AARS2 ABHD6 ACP2 ALDH1L2 AP1S2 APOOL ASPSCR1 ATG3 ATP5PD AUP1 BCAT1 BCOR CC2D1A CHAF1A CHCHD3 COPS2 COPS5 CPVL CSTF3 CTNNA1 CTPS2 CTSA CUL2 CWF19L1 CYB5R1 DCAF1 DCUN1D5 EEA1 EIF2B1 EIF3E EIF4G3 EML2 GABPA GNAI3 GPT2 HSD17B11 HSDL1 IDI1 IGF2BP2 ILKAP IPO11 KATNB1 KRTCAP2 MARK3 MRPL38 MRPL44 MT-ATP6 MYADM MYH14 NDUFV1 NIP7 NIPSNAP2 NOL8 NRDE2 NUP214 OCRL PAK2 PCMT1 PDCD2L PDHX PDS5A PKN2 PLD3 PM20D2 PPME1 PPP2R5D PPP6R3 PREP PSMD6 PTER PTPN13 PWP1 QDPR RAB3GAP1 RBM12B RBM27 RUFY1 SACM1L SCPEP1 SDAD1 SF3A3 SMC5 TARS2 TASOR TBCE TFIP11 TIPRL TMA16 TPP1 TSLIG3B UAP1 UBA6 WDFY1 WDR11 XPO7 XPOT YTHDF1

Column: mmc2.xlsx-6h-Unnamed_2
Genes (106): AARS2 ABHD6 AKAP1 ALDH16A1 ALDH1L2 ANAPC1 ANXA1 AP1S2 ASPSCR1 ATG3 BCAT1 BCOR BLM CBLL1 CC2D1A CHAF1A CHLSN COPS5 CPVL CRABP2 CSTF3 CTPS2 CTSA CUL1 CYB5R1 DCAF1 DCUN1D5 DICER1 EBP EEA1 EIF2B1 EIF2B4 EIF2B5 EIF3E EIF4G3 EPPK1 FHOD1 GABPA GMPPA GNAI3 GPT2 GSTP1 GTF3C1 HSD17B11 HSDL1 IDI1 IGF2BP2 ILKAP KATNB1 KRT13 MARK3 MECP2 MGST3 MRPL16 MRPL44 MTOR MYADM MYH14 NCLN NDUFS8 NDUFV1 NIP7 NIPSNAP1 NIPSNAP2 NOL8 NRDE2 NTPCR NVL OCRL PAIP1 PAK2 PCMT1 PDCD2L PDHX PDS5A PKN2 PM20D2 PPL PPME1 PPP6R3 PREP PSMD6 PTER PTPN13 PWP1 RAB3GAP1 RAD54L2 RBM12B RBM27 RPN2 RUFY1 SACM1L SCPEP1 SMC5 SMU1 TARS2 TASOR TBCE TMA16 TPP1 TSLIG3B UBA6 WDFY1 WDR11 XPOT YTHDF1

Column: mmc2.xlsx-24h-Unnamed_2
Genes (87): AARS2 ABHD6 ALDH1L2 ANAPC1 AP1S2 ATG3 ATP5PD AUP1 BCAT1 BCOR BLM CES2 CHAF1A CHCHD3 CKAP2 COPS2 CPT2 CRABP2 CSTF3 CTNNA1 CTSA CYB5R1 DCAF1 EEA1 EIF2B1 EIF2B4 EML2 FHOD1 HSDL1 IDI1 IGF2BP2 ILKAP KRT13 MARK3 MRPL16 MRPL38 MRPL40 MRPL44 MT-ATP6 MYADM NDUFV1 NIP7 NIPBL NOL8 NRDE2 NTPCR NUP214 NVL OCRL PAIP1 PCMT1 PDS5A PKN2 PM20D2 POLR2L POLR3K PPME1 PREP PTER PWP1 QDPR RAB3GAP1 RAB9A RBM12B RBM27 RNF40 RPS5 RRAGA RUFY1 SACM1L SCPEP1 SF3A3 SMC5 SPAST TARS2 TFIP11 TJP1 TMA16 TSLIG3B TTF2 UAP1 USP16 USP47 WDFY1 WDR11 YTHDF1 ZMYM3

Column: mmc2.xlsx-48h-Unnamed_2
Genes (116): AARS2 AKAP1 ALDH16A1 ALDH1L2 AMPD2 AP1S2 ASPSCR1 ATG3 ATP5PD AUP1 BCAT1 BCOR BLM CC2D1A CES2 CHCHD3 CHLSN COPS2 COPS5 CPT2 CRABP2 CRYZ CSTF3 CTBP2 CTNNA1 CTSA CUL2 CYB5R1 DCAF1 DCUN1D5 DICER1 DLG1 DSG2 EBP ECI2 EEA1 EIF2B1 EIF2B4 EIF4G3 EML2 EPPK1 GMDS GPT2 HSD17B11 HSDL1 IDI1 IGF2BP2 ILKAP IPO11 ISOC1 KATNB1 MARK3 MRPL16 MRPL38 MRPL44 MT-ATP6 MT-CO2 MTOR MYADM MYH14 NAA35 NDUFV1 NIP7 NIPSNAP1 NIPSNAP2 NRDE2 NTPCR NUP214 NVL OCRL PAAF1 PAIP1 PAK2 PCMT1 PDCD4 PDHX PDS5A PKN2 PM20D2 POLR3K PPIE PPME1 PPP6R3 PREP PSMD6 PSMD9 PTPN13 PWP1 PYCR1 QDPR RAB3GAP1 RAD54L2 RBM12B RBM27 RPN2 RUFY1 SACM1L SCPEP1 SF3A3 SMC5 SMU1 TARS2 TASOR TBCE TFIP11 TIPRL TMA16 TSLIG3B UAP1 UBA6 USP47 WDFY1 WDR11 XPOT YTHDF1 ZMYM3

Column: mmc2.xlsx-72h-Unnamed_2
Genes (64): AARS2 AKAP1 AMPD2 AP1S2 APOOL ATP5PD CHCHD3 CHLSN COPS5 CPT2 CSTF3 CTNNA1 CTPS2 CYB5R1 DDX42 DSG2 EBP EEA1 EIF2B4 EML2 EPPK1 HSDL1 IDI1 IGF2BP2 ILKAP IPO11 LYN MAPK3 MARK3 MECP2 MRPL16 MRPL40 MRPL44 MRPS26 MT-ATP6 MTDH MYADM NDUFS8 NDUFV1 NTPCR NVL OCRL PAIP1 PCMT1 PDS5A PKN2 PM20D2 PPP6R3 PTPN13 PWP1 PYCR1 RBM10 RBM12B RUFY1 SACM1L SEPTIN9 SF3A3 SPAST TARS2 TP53RK TSLIG2 TSLIG3B WDFY1 XPOT

Column: mmc3.xlsx-wt-Y323A-Unnamed_2
Genes (5): AK4 IFRD1 PCK2 PLD3 UBE2S

Column: mmc3.xlsx-wt-S365A-Unnamed_2
Genes (9): BLMH CARHSP1 ENDOG HINT2 IFRD1 PCK2 PTPRF SDF2L1 SMIM11

Column: mmc3.xlsx-wt-_triple-Unnamed_2
Genes (621): AAMDC ABCF1 ABCF2 ABHD6 ACIN1 ADAR ADI1 ADNP AFF1 AFF4 AHCTF1 AIMP1 ALKBH2 ALYREF ANAPC10 AP2A1 APC APEX1 ARAP1 ARHGAP17 ARL6IP4 ARPC1A ARPC1B ARPC2 ARPC4 ARPC5 ARRB1 ARSB ASCC2 ATAD2 ATAD2B ATAD5 ATG16L1 ATP5PF ATP6V1F ATXN2 AURKAIP1 BAZ1B BCAT2 BCLAF1 BCORL1 BLM BMS1 BOD1L1 BPTF BRD3 BRD4 BRIX1 BRK1 BRPF1 BRPF3 BUB3 BUD13 C11orf98 C3 C9orf78 CA2 CACTIN CAMSAP1 CAPN1 CAST CBX3 CBX4 CCDC124 CCDC137 CCDC43 CCDC50 CCDC59 CCDC71 CCDC71L CCDC86 CCNT1 CDC5L CDC6 CDK11A CDK11B CDK13 CDK6 CDS2 CEBPZ CENPC CENPF CENPQ CENPU CENPV CEP170 CHD1 CHD4 CHD8 CHID1 CHLSN CKAP2 CKAP4 CLIP1 CLPTM1 COG6 COL4A2 COLGALT1 COPZ1 CORO1B COX17 COX5A COX6B1 CPNE8 CPSF1 CPSF6 CPSF7 CRIPT CSRP2 CTIF CTR9 CUTC CWC22 CWC25 CWF19L1 CWF19L2 CYB5B DAG1 DARS1 DBI DCAF13 DDX18 DDX21 DDX23 DDX27 DDX31 DDX41 DDX42 DDX46 DDX50 DDX54 DENR DHX15 DHX37 DHX38 DHX57 DHX8 DIDO1 DIP2B DKC1 DLGAP5 DNAJB6 DNASE2 DNMT1 DNTTIP2 DPY30 DSP DTD1 DYNC2I1 DYNC2I2 DYRK1A EBNA1BP2 EDF1 EGLN1 EHMT1 EIF2B4 EIF4B EIF5A EIF5B ELAC2 ELOA ELOB EML1 EML4 ENO1 EPN2 ESF1 EXOSC1 EXOSC2 EXOSC3 EXOSC4 EXOSC5 EXOSC6 EXOSC7 EXOSC8 EXOSC9 FAM117B FAM169A FAM193B FAM3C FAM76B FASTKD5 FAU FBL FCF1 FHL1 FIP1L1 FLNA FNBP4 FRA10AC1 FRG1 FSAF1 FTSJ3 GGH GNAI2 GNL2 GNL3 GOLGA4 GOT2 GPATCH1 GPI GPRASP2 GPRIN1 GPX4 GSN GSR GTF3C2 GTPBP4 GTSE1 HAGH HDGF HDGFL2 HEXB HEXIM1 HMGA1 HMGA2 HMGN5 HNRNPR HNRNPU HOOK1 HP1BP3 HSPA12A IFRD1 ILF3 INO80 INTS12 IQSEC1 ISG20L2 ITGB1 JPH1 JPT2 KAT7 KIFC1 KPNA1 KRR1 KRT9 KTN1 LANCL2 LARP1 LBR LIPA LRRC59 LTV1 LUC7L LUC7L2 LUZP1 LYAR MACF1 MACROH2A1 MACROH2A2 MAD1L1 MAGOH MAN1B1 MANF MAP1A MAP1B MAP3K20 MAP4 MAP7 MAP7D1 MAPT MAU2 MAZ MCTS1 MDC1 MDH2 MEAF6 MECP2 MED1 MESD METAP1 METAP2 MIF MKI67 MLEC MLLT1 MOCS2 MORF4L1 MORF4L2 MPHOSPH10 MPHOSPH6 MPHOSPH8 MRPL27 MRPL34 MRPL54 MRPS25 MSL2 MTDH MYBBP1A MYCBP2 MYEF2 MYL6 NAT10 NAV1 NCOA6 NDUFA3 NDUFV3 NEDD1 NEMF NEO1 NFX1 NFXL1 NGDN NHP2 NHSL3 NIFK NIPBL NKAP NKTR NLE1 NMNAT1 NMT1 NMT2 NOL12 NONO NOP14 NOP16 NOP2 NOP56 NOP58 NR2F2 NSA2 NSD2 NSD3 NSRP1 NUCKS1 NUDT21 NUFIP1 NUFIP2 NUMA1 NUP62 NUSAP1 OCLN ORC6 OSTF1 OTUD4 OTUD5 OTUD6B PAK1IP1 PARP2 PCF11 PCK2 PCYOX1L PDAP1 PDIA4 PDPR PDS5A PDS5B PEA15 PEBP1 PFDN5 PGK1 PGM3 PHF2 PHF3 PHF6 PHF8 PHIP PINX1 PITRM1 PLRG1 PNISR PNN POLR1F POLR2H PPAN PPHLN1 PPIA PPIB PPIG PPIL3 PPIL4 PPIP5K2 PPP1CB PPP1CC PPP1R10 PPP2R1B PPP3CA PQBP1 PRCP PRDX1 PRDX2 PREB PRMT5 PRPF38A PRPF40A PRRC2A PRRC2C PRSS3 PSIP1 PSRC1 PTPRF PUM3 PWWP2A PXMP2 RAB35 RABL6 RAD51AP1 RAI1 RALBP1 RBBP5 RBM15 RBM15B RBM17 RBM25 RBM26 RBM28 RBM33 RBM34 RBM39 RBM8A RBMX RCC1 RCC2 RCL1 REXO4 RFC1 RIDA RIF1 RIOK1 RLIG1 RNF10 RNPS1 RP9 RPF1 RPF2 RPIA RPL11 RPL14 RPL15 RPL17 RPL18 RPL21 RPL23A RPL24 RPL27A RPL29 RPL3 RPL31 RPL35 RPL36 RPL4 RPL6 RPL7A RPL8 RPS10 RPS19BP1 RPS2 RPS23 RPS24 RPS25 RPS26 RPS27 RPS27L RPS8 RPTOR RRBP1 RRP1 RRP12 RRP1B RRP8 RRS1 RSBN1L RSRC1 RSRC2 RWDD4 SAFB SAFB2 SART1 SASS6 SBF1 SCAF11 SCAF4 SCAF8 SCARB2 SCARF2 SDAD1 SEC11A SECISBP2 SEPTIN11 SEPTIN7 SEPTIN9 SERBP1 SETD2 SETX SF3A1 SF3B2 SFPQ SH3BGRL3 SLC25A33 SLC39A10 SLC4A2 SLTM SLU7 SMG6 SMG8 SMNDC1 SNIP1 SNRNP27 SNRNP40 SNRNP48 SNRNP70 SNRPA SNRPB SNRPD1 SNRPD2 SNRPD3 SNRPE SNRPF SOD2 SPAG9 SPAST SPATA33 SPATS2L SPECC1L SPEN SPIN1 SPTAN1 SPTBN1 SRBD1 SRCAP SRRM2 SRSF10 SRSF3 SRSF4 SRSF6 SRSF7 SRSF8 SSRP1 STEEP1 STK24 SUMF1 SURF2 SURF6 SZRD1 TAF6L TASOR2 TBC1D10B TCF25 TCOF1 TENT4A TENT4B TERF1 TERF2IP THOC2 THRAP3 THYN1 TIMM10 TIMM9 TKT TMA16 TMED5 TMEM237 TMLHE TMSB4X TOMM5 TOP1 TOP2A TOP2B TPX2 TRA2A TRIP12 TSLIG2 TSLIG3A TSR1 TUBB6 TUT4 TXN TYMS U2AF2 U2SURP UBAP2L UBE4B UBN2 UPF2 UPF3B USP16 USP28 USP36 USP39 UTP15 UTP3 VANGL1 WAC WASL WBP11 WDR13 WDR33 WDR43 WDR45B WDR46 WDR5 WDR82 WDR89 WIPF1 WIPF2 XPC XPNPEP3 YKT6 YTHDC1 YY1 ZC3H13 ZC3H15 ZC3H18 ZC3H3 ZC3H8 ZCCHC7 ZFR ZIC2 ZNF207 ZNF280C ZNF281 ZNF318 ZNF512 ZNF512B ZNF593 ZNF638 ZNF689 ZNF768 ZRANB2 ZW10

Column: mmc4.xlsx-Tripe_probe_-_DMSO-Unnamed_3
Genes (10): ATP6V0A1 CAPZB HNRNPL KRT5 PSMD4 PYCR2 RPN1 SCPEP1 TAGLN2 TPP1

Column: mmc4.xlsx-Y323A_probe_-_DMSO-Unnamed_3
Genes (14): ANXA5 FUS GLO1 HNRNPAB HNRNPL IQGAP1 MTHFD1L PARP1 PLD3 PPA1 RNH1 SCPEP1 SLC25A3 SON

Column: mmc4.xlsx-WT_probe_-_DMSO-Unnamed_3
Genes (50): ACLY ADAR ADH5 ANP32B BLMH CAP1 CCT6A CCT6B CCT7 CKAP4 CPVL DIS3 DYNC1H1 ENO1 ETF1 GALNT2 GANAB GDI2 HNRNPL HSPD1 IMMT IMPDH2 IPO5 KRT10 KRT13 LMAN2 LSM8 M6PR MCM7 NUP210 PARP1 PCBP2 PEF1 PLD3 PRMT1 PSMA2 PSMD14 PTPA PYCR2 RBM34 RPL3 SERPINB3 SERPINB6 SLC25A5 SND1 SOD2 TIMM10 TPP1 USP14 VPS35

Column: mmc4.xlsx-S365A_probe_-_DMSO-Unnamed_3
Genes (14): ACAT1 ATP5F1D CPVL GARS1 GSTO1 HNRNPL PGAM5 PLD3 PLS3 PPME1 RPN2 SCPEP1 SLC25A3 UBE2M

Column: mmc4.xlsx-S380A_probe_-_DMSO-Unnamed_3; mmc5.xlsx-S380A_probe_-_DMSO-Unnamed_3
Genes (20): AAAS ACP2 APEX1 CALR FARSB HEATR1 HNRNPD HNRNPL PARP1 PGD PLD3 PRPF19 SAFB SAFB2 SCPEP1 SLC25A3 SLC3A2 TPP1 TTLL12 VARS1

Column: mmc4.xlsx-all_Genes_identified-all_Genes_identified
Genes (994): AAAS AARS1 ABCD3 ABCE1 ABCF1 ABCF2 ABHD10 ABT1 ACACA ACADM ACADVL ACAT1 ACIN1 ACLY ACO2 ACOT7 ACP2 ACSL3 ACSL4 ACTC1 ACTN4 ACTR1A ACTR3 ADAR ADH5 ADSL ADSS2 AFDN AGFG1 AGK AGRN AHCY AHCYL1 AIFM1 AIMP1 AIMP2 AK2 AKR1B1 ALB ALDH18A1 ALDH1B1 ALDH2 ALDH3A2 ALDH7A1 ALDH9A1 ALDOA ALKBH5 ALYREF ANKRD17 ANP32B ANXA1 ANXA2 ANXA3 ANXA5 AP3D1 APEH APEX1 API5 APRT ARCN1 ARG1 ARL1 ARL6IP4 ARPC1A ARPC4 ARPC5 ASNS ASS1 ATIC ATL3 ATP1A1 ATP2A2 ATP5F1A ATP5F1B ATP5F1C ATP5F1D ATP5MF ATP5PO ATP6V0A1 ATXN10 B4GALT1 BANF1 BAZ1B BCLAF1 BET1 BLMH BOLA2 BOP1 BRIX1 BTF3 BUB3 C11orf98 C1QBP C1orf35 C8orf33 CA2 CACYBP CAD CALR CAND1 CANX CAP1 CAPN2 CAPZB CARM1 CARS1 CBR1 CCAR2 CCDC124 CCDC47 CCT2 CCT3 CCT4 CCT5 CCT6A CCT6B CCT7 CCT8 CDC42 CDC45 CDC5L CDSN CEBPZ CENPV CFL1 CHD4 CHLSN CHMP4A CIRBP CKAP4 CKB CLIC1 CLTC CLUH COG4 COIL COLGALT1 COPA COPB1 COPB2 COPG1 COPS4 COXFA4 CPNE1 CPNE3 CPOX CPSF3 CPSF6 CPVL CREBRF CRKL CS CSDE1 CSE1L CSNK2A2 CTNND1 CTPS1 CTR9 CTSA CUL2 CUTA CYB5R3 DAD1 DARS1 DCTN1 DCXR DDB1 DDOST DDX1 DDX10 DDX17 DDX18 DDX20 DDX21 DDX23 DDX24 DDX27 DDX39A DDX39B DDX3X DDX46 DDX47 DDX49 DDX5 DDX50 DDX52 DDX54 DDX56 DDX6 DEK DEPDC5 DHCR7 DHX15 DHX16 DHX30 DHX37 DHX9 DIAPH1 DIDO1 DIMT1 DIS3 DKC1 DLD DLG1 DLST DNAH9 DNAJA3 DNAJC7 DNM1L DNM2 DNMT1 DPP3 DRAP1 DRG1 DRG2 DSG1 DSP DSTN DUT DYNC1H1 EBNA1BP2 EBP ECPAS EEF1B2 EEF1D EEF1G EEF2 EFCAB5 EFTUD2 EGLN3 EIF2B4 EIF2S1 EIF2S2 EIF3A EIF3B EIF3D EIF3E EIF3G EIF3H EIF3I EIF3J EIF3K EIF4A1 EIF4A3 EIF4G1 EIF4H EIF5 EIF5B ELAC2 ELAVL1 ELOB EMC1 ENO1 EPPK1 EPRS1 ERO1A ERP29 ERP44 ESYT1 ETF1 ETFA ETFB EXOSC8 EXOSC9 EZR FAF2 FANCI FARSB FASN FAU FBL FEN1 FKBP3 FKBP4 FKBP9 FLG2 FLNA FLNB FLNC FOXK1 FRG1 FSCN1 FTSJ3 FUBP1 FUCA1 FUS FXR1 G3BP1 GALNT2 GANAB GAPDH GAR1 GARS1 GART GCN1 GDI2 GFM1 GFPT1 GGH GIPC3 GLA GLB1 GLO1 GLOD4 GLRX3 GLUD1 GMPS GNAI3 GNAS GNL3 GOT2 GPATCH4 GPI GRSF1 GRWD1 GSR GSS GSTO1 GSTP1 GTF2F1 GTF2I GTF3C1 GTPBP4 GYS1 H1-10 H1-4 H4C1 HACD3 HADH HADHA HADHB HBS1L HCFC1 HDGF HDLBP HEATR1 HEATR3 HEXB HK1 HM13 HMGA1 HMGB1 HMGB2 HMGB3 HNRNPA1 HNRNPA2B1 HNRNPA3 HNRNPAB HNRNPC HNRNPD HNRNPDL HNRNPH1 HNRNPH3 HNRNPK HNRNPL HNRNPM HNRNPR HNRNPU HNRNPUL2 HP1BP3 HPRT1 HSD17B10 HSD17B4 HSP90AA1 HSP90AB1 HSP90B1 HSPA4 HSPA4L HSPA5 HSPA6 HSPA8 HSPA9 HSPB1 HSPD1 HSPE1 HSPH1 HTATSF1 HUWE1 IARS1 IARS2 IDH3A IGF2BP1 IGF2BP3 IK ILF2 ILF3 IMMT IMPDH2 IPO4 IPO5 IPO7 IQGAP1 IRS4 ISOC1 ITGA3 JUP KARS1 KDSR KHDRBS1 KHSRP KIF11 KPNA2 KPNB1 KRR1 KRT1 KRT10 KRT13 KRT14 KRT16 KRT17 KRT18 KRT2 KRT3 KRT4 KRT5 KRT6A KRT6B KRT7 KRT77 KRT78 KRT8 KRT9 KYNU LANCL1 LARP1 LARP7 LARS1 LARS2 LAS1L LBR LCK LDHA LDHB LGALS1 LGALS7 LMAN2 LMNA LMNB1 LONP1 LRPPRC LRRC47 LRRC59 LSM8 LTA4H LUC7L LUC7L2 LUC7L3 LYAR M6PR MACROH2A1 MAD2L1 MAP1B MAP4 MAPRE1 MARS1 MAT2A MATR3 MCCC1 MCM2 MCM3 MCM4 MCM5 MCM6 MCM7 MCMBP MDH1 MDH2 MDN1 MGST1 MIF MKI67 MMS19 MPRIP MRI1 MRPL15 MRPL19 MRPL2 MRPL21 MRPL22 MRPL27 MRPL3 MRPL34 MRPL4 MRPL41 MRPL58 MRPS11 MRPS15 MRPS7 MSH2 MSH6 MSN MTA2 MTDH MTHFD1 MTHFD1L MTHFD2 MTREX MVP MYBBP1A MYH10 MYH9 MYL6 MYO1C NAA15 NAA25 NAMPT NAP1L1 NARS1 NAT10 NCBP1 NCBP3 NDRG1 NDUFA10 NDUFS1 NDUFS2 NDUFS7 NDUFS8 NEDD8 NHP2 NIFK NKAP NKRF NKTR NLRP4 NNT NOB1 NOC2L NOC3L NOL7 NOL9 NONO NOP14 NOP16 NOP2 NOP53 NOP56 NOP58 NPEPPS NPM1 NSA2 NSDHL NSF NSUN2 NT5DC2 NUCLEOLIN NUDT5 NUP107 NUP155 NUP160 NUP205 NUP210 NUP85 NUP98 NXF1 OAT OLA1 OSGEP P4HB PA2G4 PABPC1 PABPC4 PAICS PAPSS2 PARP1 PC PCBP1 PCBP2 PCCA PCCB PCNA PDAP1 PDCD11 PDCD2L PDCD6IP PDE12 PDHA1 PDHB PDIA3 PDIA4 PDXK PEF1 PES1 PFAS PFKP PFN1 PGAM1 PGAM5 PGD PGK1 PGM3 PHB1 PHB2 PHF6 PHGDH PITRM1 PKM PLA2G4A PLD3 PLEC PLOD1 PLS3 PMPCA PMPCB PNN PNP POF1B POLD1 POLDIP3 POLR1C POLR1G POLR2A POP1 POR PPA1 PPA2 PPAN PPAT PPIA PPIB PPIG PPME1 PPP1CA PPP1CB PPP1CC PPP2R1A PPP5C PRAF2 PRDX1 PRDX2 PRDX3 PRDX4 PRDX5 PRDX6 PREB PRKDC PRMT1 PRMT5 PRP4K PRPF19 PRPF3 PRPF38B PRPF40A PRPF6 PRPF8 PRRC2A PRSS3 PSAT1 PSIP1 PSMA1 PSMA2 PSMA3 PSMA4 PSMA5 PSMA6 PSMA7 PSMB1 PSMB2 PSMB3 PSMB5 PSMB6 PSMB7 PSMC1 PSMC2 PSMC4 PSMD1 PSMD14 PSMD2 PSMD3 PSMD4 PTBP1 PTPA PUF60 PWP2 PYCR2 PYGL QARS1 RAB10 RAB14 RAB15 RAB43 RAB7A RACK1 RALY RALYL RAN RANBP2 RARS1 RBBP4 RBBP5 RBBP7 RBM14 RBM25 RBM34 RBM39 RBM6 RBM8A RBMX RBMX2 RCC1 RCC2 RDH11 RECQL RFC1 RFT1 RNH1 RNPEP RO60 ROMO1 RPA2 RPF2 RPL10 RPL10A RPL12 RPL13 RPL13A RPL14 RPL15 RPL17 RPL18 RPL18A RPL19 RPL21 RPL22 RPL23 RPL23A RPL24 RPL27 RPL27A RPL28 RPL3 RPL30 RPL31 RPL32 RPL35 RPL35A RPL36 RPL38 RPL4 RPL5 RPL6 RPL7 RPL7A RPL7L1 RPL8 RPL9 RPLP0 RPLP2 RPN1 RPN2 RPS10 RPS11 RPS12 RPS13 RPS14 RPS15 RPS15A RPS16 RPS18 RPS19 RPS2 RPS20 RPS21 RPS23 RPS25 RPS28 RPS3 RPS3A RPS4X RPS6 RPS7 RPS8 RPS9 RPSA RRBP1 RRM1 RRP1 RRP12 RRP1B RRP36 RRP9 RSL1D1 RSRC1 RSRC2 RTCB RTN4 RUVBL1 RUVBL2 S100A7 SACM1L SAFB SAFB2 SARNP SARS1 SART1 SCARB1 SCARB2 SCPEP1 SDHA SEC23B SEC61A1 SEC61B SEPTIN7 SERBP1 SERINC5 SERPINB12 SERPINB3 SERPINB4 SERPINB5 SERPINB6 SERPINH1 SF3A1 SF3A3 SF3B1 SF3B2 SF3B3 SFPQ SHMT2 SKIC3 SLC1A5 SLC25A10 SLC25A11 SLC25A3 SLC25A5 SLC25A6 SLC3A2 SLC7A5 SLX9 SMARCA5 SMC1A SMC2 SMC3 SMC4 SMN1 SMNDC1 SMU1 SND1 SNRNP200 SNRNP27 SNRNP40 SNRNP70 SNRPA1 SNRPD1 SNRPD2 SNRPD3 SNRPE SNW1 SOD2 SON SRM SRP68 SRP72 SRPRB SRRM2 SRRT SRSF1 SRSF11 SRSF3 SRSF6 SRSF7 SRSF9 SSB SSR4 SSRP1 STAU1 STIP1 STK26 STRAP STT3A STT3B STUB1 SUB1 SUPT16H SURF4 SYNCRIP SYNE1 TAGLN2 TALDO1 TARS1 TBCA TCERG1 TCOF1 TCP1 TECR TEX10 TFAM TFRC TGFBI TGM2 THEM6 THOC2 THOC3 THOC6 THRAP3 TIMM10 TIMM44 TIMM50 TKT TLN1 TM9SF4 TMED9 TMEM33 TMPO TMUB1 TNPO1 TOMM7 TOP1 TOP2A TOP2B TP53 TPI1 TPP1 TPT1 TRAP1 TRIM25 TRIM28 TRMT112 TSN TSR1 TTLL12 TUBA1C TUBA4A TUBB TUBB4B TUBB6 TUFM TWF1 TXN TXNDC17 TXNRD1 TYMP U2AF2 U2SURP UBA1 UBA2 UBA6 UBE2I UBE2M UBE2O UBTF UCHL1 UCHL5 UGDH UGP2 UMPS UPF1 UQCRC1 USO1 USP10 USP14 USP39 USP5 USP7 UTP14A UTP15 UTP18 UTP20 UTP4 VARS1 VCL VCP VDAC1 VDAC2 VDAC3 VIM VPS26A VPS35 WARS1 WDR1 WDR18 WDR3 WDR36 WDR43 WDR6 WDR77 WNT5A XPO5 XRCC5 XRCC6 XRN2 YARS1 YWHAB YWHAE YWHAQ YWHAZ ZC3H11A ZC3H15 ZC3HAV1 ZFR ZFYVE16 ZNF207 ZNF326 ZNF512 ZNF638 ZRANB2

Column: mmc5.xlsx-Tripe_probe_-_DMSO-Unnamed_3
Genes (10): CAPZB FUS HNRNPL KRT5 KRT6B RPN1 SAFB2 SCPEP1 TMUB1 TPP1

Column: mmc5.xlsx-Y323A_probe_-_DMSO-Unnamed_3
Genes (12): ANXA5 FUS GLO1 HNRNPL IQGAP1 MTHFD1L PARP1 PLD3 PPA1 SCPEP1 SLC25A3 SON

Column: mmc5.xlsx-WT_probe_-_DMSO-Unnamed_3
Genes (42): ACLY ADH5 BLMH CAP1 CCT6A CCT7 CKAP4 DIS3 DYNC1H1 ENO1 ETF1 GALNT2 GANAB GDI2 HNRNPL HSPD1 IMMT IMPDH2 IPO5 KRT10 LSM8 M6PR MCM7 PARP1 PCBP2 PEF1 PLD3 PRMT1 PSMA2 PSMD14 PTPA PYCR2 RPL3 SERPINB3 SERPINB6 SLC25A5 SND1 SOD2 TIMM10 TPP1 USP14 VPS35

Column: mmc5.xlsx-S365A_probe_-_DMSO-Unnamed_3
Genes (13): ACAT1 ATP5F1D CPVL GARS1 GSTO1 HNRNPL PGAM5 PLD3 PLS3 PPME1 SCPEP1 SLC25A3 UBE2M

Column: mmc5.xlsx-all_Genes_identified-all_Genes_identified
Genes (828): AAAS AARS1 ABCD3 ABCE1 ABCF1 ABCF2 ABHD10 ABT1 ACACA ACADM ACADVL ACAT1 ACIN1 ACLY ACO2 ACOT7 ACP2 ACSL4 ACTC1 ACTN4 ACTR3 ADAR ADH5 ADSS2 AGK AHCY AHCYL1 AIFM1 AIMP2 ALDH18A1 ALDH2 ALDH3A2 ALDH7A1 ALDH9A1 ALDOA ALKBH5 ALYREF ANKRD17 ANP32B ANXA1 ANXA2 ANXA5 AP3D1 APEH APEX1 APRT ARCN1 ARG1 ARL1 ARL6IP4 ARPC1A ARPC4 ASNS ATIC ATP1A1 ATP2A2 ATP5F1A ATP5F1B ATP5F1C ATP5F1D ATP5MF ATP5PO ATP6V0A1 BAZ1B BCLAF1 BLMH BRIX1 BUB3 C11orf98 C1QBP C1orf35 C8orf33 CA2 CACYBP CAD CALR CAND1 CANX CAP1 CAPZB CBR1 CCDC124 CCT2 CCT3 CCT4 CCT5 CCT6A CCT6B CCT7 CCT8 CDC42 CDC45 CDC5L CEBPZ CENPV CFL1 CHD4 CHLSN CHMP4A CIRBP CKAP4 CKB CLIC1 CLTC COIL COPA COPB1 COPB2 COXFA4 CPNE1 CPNE3 CPOX CPSF3 CPSF6 CPVL CREBRF CRKL CS CSDE1 CSE1L CSNK2A2 CTPS1 CTSA CUTA CYB5R3 DARS1 DCTN1 DCXR DDB1 DDOST DDX1 DDX10 DDX17 DDX18 DDX20 DDX21 DDX23 DDX24 DDX27 DDX39B DDX3X DDX46 DDX47 DDX49 DDX5 DDX50 DDX52 DDX54 DDX56 DDX6 DEK DEPDC5 DHCR7 DHX15 DHX16 DHX30 DHX9 DIAPH1 DIMT1 DIS3 DKC1 DLD DLST DNAH9 DNAJA3 DNAJC7 DNM1L DNM2 DNMT1 DRAP1 DRG1 DSG1 DSP DSTN DUT DYNC1H1 EBNA1BP2 EBP EEF1B2 EEF1D EEF1G EEF2 EFCAB5 EFTUD2 EGLN3 EIF2B4 EIF2S1 EIF2S2 EIF3A EIF3B EIF3D EIF3E EIF3H EIF3I EIF3J EIF3K EIF4A1 EIF4A3 EIF4G1 EIF4H EIF5 EIF5B ELAC2 ELAVL1 ELOB ENO1 EPPK1 EPRS1 ERO1A ERP29 ESYT1 ETF1 ETFA ETFB EXOSC8 EXOSC9 EZR FAF2 FANCI FARSB FASN FAU FBL FEN1 FKBP3 FKBP4 FKBP9 FLG2 FLNA FLNB FLNC FRG1 FSCN1 FTSJ3 FUBP1 FUS FXR1 G3BP1 GALNT2 GANAB GAPDH GAR1 GARS1 GART GCN1 GDI2 GFM1 GLO1 GLOD4 GLRX3 GLUD1 GMPS GNAI3 GNL3 GOT2 GPATCH4 GPI GRWD1 GSR GSS GSTO1 GSTP1 GTF2I GTPBP4 H1-10 H1-4 H4C1 HACD3 HADH HADHA HADHB HCFC1 HDGF HDLBP HEATR1 HEATR3 HEXB HK1 HMGA1 HMGB1 HMGB2 HMGB3 HNRNPA1 HNRNPA2B1 HNRNPA3 HNRNPAB HNRNPC HNRNPD HNRNPDL HNRNPH1 HNRNPH3 HNRNPK HNRNPL HNRNPM HNRNPR HNRNPU HNRNPUL2 HP1BP3 HPRT1 HSD17B10 HSD17B4 HSP90AA1 HSP90AB1 HSP90B1 HSPA4 HSPA5 HSPA6 HSPA8 HSPA9 HSPB1 HSPD1 HSPE1 HSPH1 HTATSF1 HUWE1 IARS1 IARS2 IDH3A IGF2BP1 IGF2BP3 IK ILF2 ILF3 IMMT IMPDH2 IPO4 IPO5 IPO7 IQGAP1 IRS4 ITGA3 JUP KARS1 KHDRBS1 KHSRP KIF11 KPNA2 KPNB1 KRR1 KRT1 KRT10 KRT13 KRT14 KRT16 KRT17 KRT18 KRT2 KRT3 KRT5 KRT6A KRT6B KRT7 KRT77 KRT78 KRT8 KRT9 LARP1 LARP7 LARS1 LAS1L LBR LCK LDHA LDHB LGALS1 LMAN2 LMNA LMNB1 LONP1 LRPPRC LRRC47 LRRC59 LSM8 LTA4H LUC7L LUC7L2 LUC7L3 LYAR M6PR MACROH2A1 MAD2L1 MAP1B MAP4 MAPRE1 MARS1 MAT2A MATR3 MCCC1 MCM2 MCM3 MCM4 MCM5 MCM6 MCM7 MDH1 MDH2 MIF MKI67 MRI1 MRPL15 MRPL19 MRPL21 MRPL22 MRPL27 MRPL34 MRPL4 MRPL41 MRPL58 MRPS15 MSH2 MSH6 MSN MTA2 MTDH MTHFD1 MTHFD1L MTHFD2 MTREX MYBBP1A MYH10 MYH9 NAA15 NAA25 NAMPT NAP1L1 NARS1 NAT10 NCBP3 NDUFS1 NDUFS7 NDUFS8 NEDD8 NHP2 NKAP NKRF NLRP4 NOB1 NOC2L NOC3L NOL7 NONO NOP14 NOP16 NOP2 NOP53 NOP56 NOP58 NPEPPS NPM1 NSA2 NSDHL NSF NSUN2 NT5DC2 NUCLEOLIN NUDT5 NUP155 NUP160 NUP205 NUP210 OAT OLA1 P4HB PA2G4 PABPC1 PABPC4 PAICS PAPSS2 PARP1 PC PCBP1 PCBP2 PCCA PCCB PCNA PDAP1 PDCD11 PDHA1 PDHB PDIA3 PDIA4 PEF1 PES1 PFAS PFKP PFN1 PGAM1 PGAM5 PGD PGK1 PGM3 PHB1 PHB2 PHF6 PHGDH PKM PLA2G4A PLD3 PLEC PLOD1 PLS3 PMPCB PNN PNP POLDIP3 POLR1G POP1 PPA1 PPA2 PPAN PPAT PPIA PPIB PPIG PPME1 PPP1CA PPP1CB PPP1CC PPP2R1A PPP5C PRDX1 PRDX2 PRDX3 PRDX4 PRDX5 PRDX6 PREB PRKDC PRMT1 PRMT5 PRP4K PRPF19 PRPF3 PRPF38B PRPF40A PRPF6 PRPF8 PRRC2A PRSS3 PSAT1 PSIP1 PSMA1 PSMA2 PSMA4 PSMA6 PSMA7 PSMB2 PSMB3 PSMB6 PSMB7 PSMC1 PSMC4 PSMD1 PSMD14 PSMD2 PSMD4 PTBP1 PTPA PYCR2 PYGL QARS1 RAB10 RAB14 RAB15 RAB43 RAB7A RACK1 RALY RALYL RAN RARS1 RBBP4 RBBP5 RBBP7 RBM14 RBM25 RBM34 RBM39 RBM8A RBMX RCC1 RCC2 RECQL RFC1 RFT1 RNH1 RO60 ROMO1 RPF2 RPL10 RPL10A RPL12 RPL13 RPL13A RPL14 RPL15 RPL17 RPL18 RPL18A RPL19 RPL21 RPL22 RPL23 RPL23A RPL24 RPL27 RPL27A RPL28 RPL3 RPL30 RPL31 RPL32 RPL35 RPL35A RPL36 RPL38 RPL4 RPL5 RPL6 RPL7 RPL7A RPL7L1 RPL8 RPL9 RPLP0 RPLP2 RPN1 RPN2 RPS10 RPS11 RPS12 RPS13 RPS14 RPS15 RPS15A RPS16 RPS18 RPS19 RPS2 RPS21 RPS23 RPS25 RPS28 RPS3 RPS3A RPS4X RPS6 RPS7 RPS8 RPS9 RPSA RRBP1 RRM1 RRP1 RRP12 RRP1B RRP9 RSL1D1 RSRC1 RSRC2 RTCB RTN4 RUVBL1 RUVBL2 S100A7 SACM1L SAFB SAFB2 SARNP SARS1 SCARB2 SCPEP1 SDHA SEC23B SEC61A1 SEC61B SEPTIN7 SERBP1 SERINC5 SERPINB3 SERPINB4 SERPINB6 SERPINH1 SF3B1 SF3B2 SF3B3 SFPQ SHMT2 SLC1A5 SLC25A11 SLC25A3 SLC25A5 SLC25A6 SLC3A2 SLX9 SMARCA5 SMC1A SMC2 SMC4 SMN1 SMNDC1 SMU1 SND1 SNRNP200 SNRNP27 SNRNP40 SNRNP70 SNRPA1 SNRPD1 SNRPD2 SNRPD3 SNRPE SNW1 SOD2 SON SRM SRP68 SRP72 SRRM2 SRSF1 SRSF11 SRSF3 SRSF6 SRSF7 SRSF9 SSB SSR4 SSRP1 STIP1 STK26 STRAP STT3A STT3B STUB1 SUB1 SUPT16H SURF4 SYNCRIP SYNE1 TAGLN2 TALDO1 TARS1 TCERG1 TCOF1 TCP1 TECR TFAM TFRC THOC2 THOC3 THRAP3 TIMM10 TIMM44 TKT TLN1 TMEM33 TMPO TMUB1 TNPO1 TOP1 TOP2A TOP2B TPI1 TPP1 TRAP1 TRIM28 TSR1 TTLL12 TUBA1C TUBA4A TUBB TUBB4B TUBB6 TUFM TXN TXNDC17 U2AF2 U2SURP UBA1 UBA2 UBA6 UBE2M UBTF UCHL1 UCHL5 UGDH UGP2 UMPS UPF1 USO1 USP10 USP14 USP39 USP5 UTP14A UTP15 UTP18 UTP20 VARS1 VCP VDAC1 VDAC2 VDAC3 VIM VPS26A VPS35 WARS1 WDR1 WDR18 WDR3 WDR36 WDR43 WDR6 WDR77 WNT5A XPO5 XRCC5 XRCC6 XRN2 YARS1 YWHAE YWHAQ YWHAZ ZC3H11A ZC3H15 ZNF207 ZNF326 ZNF512

Column: mmc7.xlsx-enriched_PLD3-FLAG-Unnamed_3
Genes (1002): AAAS AASS ABCA3 ABCB1 ABCC1 ABCC4 ABCC5 ABCD4 ABHD12 ABHD16A ABHD17B ABHD6 ACSL1 ACSL3 ADAM15 ADAM17 ADAM9 ADPGK AFG3L2 AGPAT4 AGTRAP AIG1 AIP ALCAM ALDH3A2 ALG1 ALG11 ALG5 ALG6 ALG8 ALG9 AMFR ANKRD13A ANKRD40 ANKRD46 ANO10 ANO6 ANTXR1 ANTXR2 AP4S1 APH1A APLP2 APMAP APOL2 APP ARFGAP1 ARHGAP22 ARID3B ARL1 ARL15 ARL6IP1 ARL6IP5 ARL6IP6 ARL8B ARV1 ASDURF ASPH ASPHD2 ATG9A ATL3 ATP11C ATP13A1 ATP13A3 ATP1A1 ATP1B1 ATP1B3 ATP2A2 ATP2B1 ATP2B4 ATP2C1 ATP5F1B ATP5F1C ATP5PO ATP6AP2 ATP6V0A2 ATP6V0D1 ATP6V1D ATP6V1F ATP7A ATP7B ATP8A1 ATRN AUP1 B2M B3GALNT2 B3GALT6 B3GAT3 B4GAT1 BAG2 BAG5 BAG6 BANF1 BAZ1B BCAP31 BCL2L11 BCL2L12 BCL2L13 BIRC6 BLOC1S3 BLTP2 BLZF1 BNIP1 BPNT2 BRI3BP BSCL2 BSG BTN2A1 BZW1 BZW2 C1GALT1 C1orf159 C2CD5 C5orf15 C6orf89 CACHD1 CAMLG CAND1 CAND2 CANT1 CANX CAPN1 CAPNS1 CCDC47 CCT2 CCT3 CCT4 CCT5 CCT6A CCT7 CCT8 CD151 CD276 CD320 CD46 CD47 CD58 CD9 CD99 CD99L2 CDC42 CDC50A CDH2 CDIPT CDK5RAP3 CDKAL1 CDS2 CEMIP2 CEP164 CGRRF1 CHAF1A CHAF1B CHP1 CHPF CHPF2 CHST14 CIP2A CISD2 CKAP4 CLCC1 CLCN3 CLDND1 CLGN CLINT1 CLPTM1 CLPTM1L CLSTN3 CMTM4 CNIH4 CNNM3 CNPY2 COG3 COG4 COG5 COMMD9 COMT COPB2 COPG2 COQ5 COQ8A COQ8B COX4I1 COX5A COX7A2 CPT1A CRELD1 CSE1L CTDNEP1 CTDSP1 CTNNAL1 CUL4A CUX1 CYB5R1 CYP2S1 CYP51A1 CYSTM1 DACH1 DAD1 DAGLB DCAKD DCBLD1 DCBLD2 DDOST DDRGK1 DERL1 DESI1 DGKE DHCR24 DHCR7 DHDDS DHRS13 DHRS3 DHRS7 DHRS7B DIPK1A DIPK1B DIPK2A DMD DNAAF5 DNAJA1 DNAJA2 DNAJA3 DNAJB11 DNAJB12 DNAJB14 DNAJB2 DNAJB6 DNAJC1 DNAJC13 DNAJC14 DNAJC16 DNAJC18 DNAJC3 DNAJC5 DNAJC7 DNMBP DNTTIP2 DOCK9 DPF3 DPH2 DPM1 DPM3 DPY19L1 DPY19L3 DSG2 DTNA DUSP11 DYNC2H1 EARS2 EBP ECE1 ECPAS EDEM2 EDEM3 EDNRB EI24 EIF2AK3 EIF2B2 ELMOD2 ELOVL1 ELOVL5 EMC1 EMC2 EMC3 EMC4 EMC6 EMC7 EMC8 EMC9 EMD ENPP1 ENTREP3 EPB41 EPB41L2 EPHB2 EPHB4 EPHX1 EPN1 EPN2 ERG28 ERGIC1 ERGIC3 ERICH5 ERLEC1 ERLIN1 ERLIN2 ERMP1 ERN1 ERP44 ESYT1 ESYT2 EVI5 EXT2 EXTL3 F11R FADS1 FAF2 FAM174B FAM234A FAM241A FAM241B FAM3A FAM3C FAM8A1 FAS FBXO9 FDFT1 FICD FKBP8 FKRP FLOT2 FLRT3 FLVCR1 FNDC3A FNDC3B FOXRED2 FRMD5 FRRS1 FUCA2 FUT8 FZD8 GALNT1 GALNT2 GALNT7 GANAB GBF1 GCDH GCN1 GDE1 GDPD1 GET3 GET4 GGCX GGT7 GHDC GLA GLG1 GLIPR2 GLMP GLT8D1 GLUD1 GNA11 GNAI1 GNAI2 GNAI3 GNAS GNB1 GNB2 GNB4 GNS GOLGA2 GOLGA5 GOLGA7 GOLGB1 GOLIM4 GOLM1 GOLT1B GORASP2 GOSR1 GOSR2 GPAA1 GPAT3 GPAT4 GPN1 GPR107 GPR180 GPR50 GPRASP2 GPRIN1 GPX8 GRAMD1A GRAMD1B GRIPAP1 GRK6 GTF2B H4C1 H4C7 HACD3 HACL2 HAPLN3 HAX1 HEATR1 HERC4 HEXA HGSNAT HLA-A HLA-C HM13 HMGA1 HMGA2 HMGCR HMGN1 HMOX1 HMOX2 HPS3 HRAS HS2ST1 HSD17B11 HSD17B12 HSD17B7 HSDL1 HSP90B1 HSPA13 HSPA4L HSPA5 HSPA8 HUWE1 HYOU1 IER3IP1 IFT80 IGF1R IGF2R IGSF3 IGSF8 IKBIP IL17RA IMMT INTS6 INTS7 IPO11 IPO4 IPO5 IPO7 IPO9 IQCB1 IRAK1 ITGA2 ITGA4 ITGA6 ITGAV ITGB1 ITM2B ITM2C ITPR1 ITPR3 ITPRID2 ITPRIP JAM2 JAM3 JPH1 JTB KDELR1 KDSR KIAA0319L KIAA2013 KIDINS220 KLHL22 KMT2D KTN1 L2HGDH LAMP1 LAMTOR2 LAMTOR3 LBR LCLAT1 LDLR LEMD2 LETM1 LMAN1 LMAN2 LMAN2L LMBR1 LMBRD2 LMF2 LMNB1 LNPEP LNPK LPCAT1 LPCAT2 LPCAT3 LPCAT4 LPGAT1 LPP LRFN1 LRP1 LRPAP1 LRRC59 LRRC8A LSR LSS LYN M6PR MACO1 MACROH2A1 MAIP1 MAN1A1 MAN1B1 MANF MAP2K7 MARCHF7 MARVELD2 MAVS MBLAC2 MBOAT7 MCFD2 MED27 MEGF9 MET MFAP3 MFGE8 MFN2 MFSD1 MGAT1 MGAT2 MGST1 MIA2 MIA3 MIEF1 MLF2 MLST8 MMGT1 MND1 MOSPD2 MPDU1 MPZL1 MSMO1 MTFR1 MTG1 MTMR12 MTOR MTR MXRA7 MYBPC3 NAGPA NAP1L1 NAPA NAT14 NAXE NBAS NCAM1 NCLN NCR3LG1 NCSTN NDC1 NDUFA5 NDUFA8 NDUFA9 NDUFB10 NDUFB4 NDUFB5 NDUFS2 NDUFS3 NDUFS7 NDUFS8 NECTIN2 NECTIN3 NEMP1 NEO1 NFXL1 NGLY1 NHSL3 NLGN1 NLGN2 NME3 NOTCH2 NPC1 NR2F2 NRAS NSD3 NSDHL NUP205 NUP210 NUP35 NUS1 OCLN ORC6 OS9 OSBP OSBPL3 OSBPL6 OSBPL8 OSTC OTUD5 OTULINL P3H1 P4HB PACC1 PACSIN3 PCDH9 PCYOX1 PCYT1A PDCD2 PDCD5 PDE3B PDIA3 PDIA4 PDIA5 PDK2 PDK3 PEDS1 PEMT PGAM5 PGAP4 PGRMC1 PGRMC2 PGS1 PHB1 PHB2 PI4K2A PI4K2B PIEZO1 PIGA PIGG PIGH PIGK PIGO PIGP PIGS PIGT PIGU PIP4P1 PKD2 PKMYT1 PLD3 PLXNA1 PNPLA6 PODXL POGLUT2 POLE3 POMGNT1 POMGNT2 POMT1 POR PPIB PPP2R1B PRAF2 PREB PRKCSH PRR11 PRXL2A PSEN2 PSMA1 PSMA3 PSMB1 PSMB2 PSMB4 PSMB7 PTDSS1 PTGFRN PTPMT1 PTPN1 PTPRF PTPRS PTPRU PTRH2 PVR PXDN PYCR1 PYCR2 QPCTL QSOX2 RAB11B RAB11FIP1 RAB12 RAB14 RAB18 RAB1A RAB21 RAB33B RAB34 RAB35 RAB4A RAB5A RAB5B RAB5C RAB6A RAB6B RAB7A RAB8A RAB9A RABAC1 RABEP2 RABGEF1 RABL3 RAD23B RBFA RDH11 REEP1 REEP4 REEP5 RETSAT RFT1 RHBDD2 RHBDD3 RHBDF2 RMDN3 RMP24 RNF115 RNF126 RNF149 RNF170 RNF185 RNF26 RNF5 ROBO2 RP2 RPA3 RPAP1 RPN1 RPN2 RPS27A RRAS2 RSF1 RTN4 RUSC1 RUSF1 SACM1L SARAF SARM1 SAYSD1 SCAMP1 SCAMP2 SCAMP3 SCAP SCAPER SCARB1 SCARB2 SCARF2 SCCPDH SCD5 SCFD1 SCFD2 SCPEP1 SCRIB SEC11C SEC22B SEC61A1 SEC61A2 SEC61B SEC62 SEC63 SEL1L SELENOF SELENOK SELENOS SERINC1 SERINC3 SFT2D3 SFXN1 SGPL1 SGPP1 SGTA SIL1 SLC12A2 SLC12A4 SLC12A7 SLC12A9 SLC16A1 SLC16A10 SLC19A1 SLC1A3 SLC1A4 SLC1A5 SLC20A2 SLC25A11 SLC25A17 SLC27A2 SLC27A3 SLC27A4 SLC29A1 SLC2A1 SLC30A1 SLC30A5 SLC30A6 SLC30A7 SLC33A1 SLC35E1 SLC38A1 SLC38A10 SLC39A10 SLC39A11 SLC39A14 SLC39A6 SLC3A2 SLC41A3 SLC4A2 SLC4A7 SLC67A1 SLC6A15 SLC6A8 SLC7A1 SLC7A11 SLC7A2 SLC7A5 SLC9A6 SLITRK5 SLMAP SMIM7 SMPD4 SNAP23 SNAP47 SNF8 SNTB2 SNX13 SOAT1 SORT1 SPCS2 SPCS3 SPDL1 SPPL2B SPRYD7 SPTLC1 SPTLC2 SQLE SQSTM1 SREBF2 SRP54 SRPRA SRPRB SSR1 SSR3 SSR4 ST7 STEAP3 STIL STIM1 STIM2 STMN3 STOM STOML1 STOML2 STT3A STUB1 STX10 STX12 STX16 STX18 STX4 STX5 STX7 STX8 STXBP1 STXBP2 STXBP3 SUCLG2 SUMF1 SURF4 SUV39H1 SV2A SYNE2 SYNGR1 SYNGR2 SYP SYPL1 SYVN1 TAOK2 TAP1 TAP2 TBL2 TCAF1 TCP1 TCTN3 TECR TEX264 TFRC TGOLN2 THADA THEM6 TIMM44 TM9SF1 TM9SF2 TM9SF3 TM9SF4 TMCO1 TMED1 TMED10 TMED2 TMED3 TMED4 TMED5 TMED9 TMEM106B TMEM109 TMEM129 TMEM131L TMEM161A TMEM165 TMEM167A TMEM168 TMEM181 TMEM201 TMEM205 TMEM214 TMEM230 TMEM231 TMEM237 TMEM248 TMEM254 TMEM259 TMEM33 TMEM39A TMEM39B TMEM41A TMEM43 TMEM53 TMEM59 TMEM62 TMEM63A TMEM68 TMEM9 TMEM97 TMEM9B TMPO TMT1A TMTC3 TMUB1 TMX1 TMX2 TMX3 TMX4 TNFRSF10B TNFRSF10D TNFRSF11A TNPO2 TOLLIP TOM1L2 TOMM40 TOR1A TOR1AIP1 TOR1AIP2 TP73 TPBG TRABD TRAM1 TRIM11 TRIM13 TRIP13 TSPAN9 TTC1 TTC13 TTC17 TTI1 TUBA4A TUSC2 UBE2G2 UBE2J1 UBE4A UBE4B UBIAD1 UBL4A UBQLN2 UBR2 UBR4 UBXN8 UCHL5 UFL1 UGGT1 UGT8 UNC5B UQCC4 UQCRB UQCRC2 USE1 USF1 USP19 UTP6 UTRN VAC14 VAMP2 VAMP3 VAMP7 VAMP8 VANGL1 VAPA VAPB VCP VCPIP1 VDAC1 VDAC2 VEZT VKORC1 VKORC1L1 VMA12 VMA22 VPS36 VPS45 VPS51 VPS53 VRK2 VTI1A VTI1B WDR43 WFS1 WHR1 WLS WWOX XPO1 XPO6 XXYLT1 YES1 YIF1A YIF1B YIPF3 YIPF4 YIPF5 YIPF6 ZDHHC13 ZDHHC14 ZDHHC7 ZFPL1 ZMPSTE24 ZNF507 ZWINT

Column: mmc7.xlsx-enriched_FICD-FLAG-Unnamed_2
Genes (100): AGPAT1 ALG1 AMPD2 APMAP ATL2 B4GALT1 BCAP31 BNIP1 CHP1 CKB CLCC1 CPS1 CYP51A1 DCAKD DHCR24 DHRS7 DNAJC8 DSP DTD1 ELMOD2 EPHX1 ERGIC1 ESYT1 ESYT2 FAM241B FDFT1 FICD GAPDHS GDE1 GHDC GPAT4 GPX8 HMGB2 HSPA5 HSPA8 HTATIP2 IL36G JCHAIN JUP KRT10 KRT13 KRT17 KRT23 KRT5 KRT6A KRT6B LGALS1 LGALS7 LMAN2 LMF2 LPCAT1 LRRC47 LRRC59 LRRFIP1 LSS LYZ MAL2 MIA3 NCEH1 PKMYT1 PKP1 PLD3 PLG POF1B PPIB PPP5C PRAF2 PREB QSOX1 RAB18 RABL3 REEP4 RPL35A RPS15 RTN3 RTN4 S100A2 SAMHD1 SCCPDH SCFD1 SEC61A1 SERPINB3 SERPINB4 SERPINB7 SFN SLC30A7 SOD2 SPTLC2 SRPRA TBL2 TEX264 THEM6 TMED1 TMED2 TMED5 TMEM33 TMX1 WNT5A YIF1B YIPF5
